Source: Rummagene, which extracts columns of genes from supplementary tables. Genes are given as human symbols even where the study used another organism, and not in the table's order.

Genes (7): GPX2 GPX3 RAD18 RAD52 SOD1 SOD2 TRAF3IP2
Column: fmicb-09-00318.nxml--Gene
Caption: Table **1**  The primers used for qPCR, oriented 5′–3′ACT1CTT1GPX2SOD1TRX2CTA1GPX3SOD2TRX3RAD18RAD52

Paper: PMC5835529
